Paper: PMC11215959
Gene lists read by software from the paper's tables and supplementary files (Rummagene). Names were converted to human gene symbols, whatever the organism studied; row order is not kept.

Column: mmc2.xlsx-Contaminating_proteins-Quality_marker_panel_for_erythrocyte_contaminations
Genes (27): NIF3L1, HBE1, CAT, PGK1, SPTB, HBB, EPB41, TPI1, ALAD, HSPA8, SLC4A1, BPGM, SOD1, CA1, PRDX2, PRDX6, BLVRB, CA2, SELENBP1, ANK1, HBA1, LDHB, GAPDH, ALDOA, HBD, PNP, SPTA1

Column: mmc2.xlsx-Plamsa-Name
Genes (35): TMSB4X, IGFBP2, SERPINA1, RNASE1, C9, FGB, TUBA1C, COL1A1, CRP, LPA, TRIM49, FBLN5, APOC3, FGL1, CTSB, F8, TLN1, B2M, PF4, PFN1, FLNA, FABP4, MMRN2, COL1A2, LRG1, CFHR3, FABP1, S100A8, HP, FGA, APOA4, S100A9, APOC1, CORO1A, VWF

Column: mmc2.xlsx-CD4_T_cells-Name
Genes (155): SET, PTPRJ, PRCP, AK1, PRTN3, PPARD, H2BC26, GNAQ, VAMP3, H2AC21, WDR36, ALB, F5, PARP4, CNPY3, TUBA8, CD247, CYCS, C4A, HACL2, POGLUT3, RPL37A, C3, NDUFA7, HIBADH, APOA1, GIMAP2, APOBEC3F, CD84, SIPA1, PLCG2, ARHGEF2, HP1BP3, STOM, ATP6V0A1, JAM3, NDUFA3, CLIC4, LTF, RPL29, KCNAB2, ORM1, PREX1, HP, ACTRT1, PPIG, PYGM, GOSR2, IRF3, RAB27B, DNPEP, EEF1E1, SEMA4D, H2AC20, WIZ, TTC27, RPL34, HLA-DPB1, DGUOK, GLB1, IRAG1, RPL14, OVCA2, PPP3R1, SRSF5, VPS26C, CLU, TFG, KALRN, RPS23, PHGDH, NGLY1, RPL3, PRKAG1, C1R, KIAA0513, RPS9, ZNF185, KIAA1143, TTR, DNASE2, NCLN, H1-4, GTPBP2, TF, ALOX12, WRNIP1, RPS5, SNCA, VPS18, PTPRE, WDR82, PCID2, TIMP1, MAOB, GAA, CMTM6, H2AZ1, TPM2, CASS4, RPS6KA4, TST, NCF4, ZNF22, ARMC8, TIMM10, HLA-DRB1, APOC3, TXNL4A, HMOX1, WDFY1, PLS3, MMP9, LCN2, ANXA3, TRIM25, COMMD6, SNX27, RPL10, H2AX, H1-2, CRTC3, ISY1, ART4, ERH, ZNF320, TREML1, RAP1B, MRPL3, MYADM, CMTM5, GRAP, PTPRA, H1-10, PROS1, PTRHD1, TXNIP, KPNA6, ZNF174, MACF1, TSTD1, GCLC, DUSP3, IGFBP3, RPL35A, SYTL4, XPOT, MCM7, FCGR2A, DOK3, RPL28, SEPHS1, STAT1, GCLM, KYAT3

Column: mmc2.xlsx-CD8_T_cells-Name
Genes (123): PITPNA, ITIH1, CTSZ, SIPA1, TFAM, MDN1, BRI3BP, LIMD2, RAB6C, H2BC26, ACTN1, APOA1, UTP3, STRN3, H2BC17, MORC3, C1R, ITGA2, LCN2, JPT2, PPP4C, RNASE3, MBOAT7, TRPV2, S100B, PPP2R5A, TUBA1A, RBKS, RPS5, ART4, CD7, MMP9, CCR2, SERPINA3, EIF3G, METAP1, PTMA, HDHD2, ELP1, RPL34, MMP8, MRPS35, CHD2, APPL2, JAM3, PPARD, MIF, PRDX4, RAP1B, H1-10, H2AX, APOC3, TTR, RPL35A, NTPCR, STAT4, THYN1, MNDA, VAMP3, SOAT1, SELP, SNRPG, FAF2, PADI4, RDH11, STOM, PPP3CB, ARF4, CNPY3, ADA2, HP, C3, RAB5C, BANF1, TF, POGLUT1, IGFBP3, CTSG, RAB9A, PSME3, HLA-F, H1-3, MPO, MRPL41, ANXA3, APOH, TUBA8, ENDOD1, CIRBP, PTRHD1, ACOT7, RSL1D1, DEFA1, SACS, RPL21, UBQLN4, RGS10, HLA-DRB1, FCGR2A, CD5L, RPS9, RPL32, ACTRT1, SERPINC1, CHURC1, KALRN, RPL8, F5, CLIC4, RPL37, WDR82, OLFM4, PRTN3, TXNDC17, TRIP4, TANGO2, HPF1, APOB, ACTG1, C19orf53, ALB, CHD5, ASAP2

Column: mmc2.xlsx-Monocytes-Name
Genes (41): XPOT, STING1, HNRNPDL, CLASP2, PSME3, TPM1, NUCKS1, YTHDC1, ARRB2, FDPS, GMDS, ACTBL2, CD9, PPBP, TRMT10C, VNN2, CYCS, TAPBP, FCGR1A, RPS6KA4, KIF13B, ERO1A, SOAT1, CCDC47, STX16, RAB5B, RHOC, DUSP23, MPV17, UBE3A, MINDY1, ACTRT1, STX6, SCYL1, QNG1, RPL34, RPL32, UBE2V2, IMPA1, MMP9, RIPK1

Column: mmc2.xlsx-B_cells-Name
Genes (22): ACSS1, MGLL, MPO, S100A8, S100P, NEK9, RPL32, PPARD, HLA-DMA, PRTN3, RAB27A, MMP8, LCN2, S100A9, PDXK, ACTRT1, ECM1, NDUFV1, HLA-A, ANXA3, MMP9, HECTD3

Column: mmc2.xlsx-NK_cells-Name
Genes (100): ARPC3, MYG1, SELP, CSTA, RABGAP1, HK3, ACTRT1, SDCBP, CAPG, DENND2A, RTN1, TTR, MMP9, CRIP1, CTSS, CTSB, GLRX3, PON1, EVI2B, FES, ECM1, ACP2, KRT14, TIMM50, STK39, LAMTOR3, SNRPD3, NAE1, ELANE, ATP5MC2, MOGS, MAP2K3, SERPINB10, BUD31, SRP72, BID, KRT16, PFDN2, BST1, DAB2, PSMF1, C4BPA, S100A4, ALB, LAMP2, AIF1, FIS1, CD5L, ATP6V0A1, PRTN3, PLBD1, PPARD, KRT6A, SERPINC1, ATP2C1, ATP5IF1, RNASE2, PLXDC2, CTSH, MNDA, TOMM22, TBC1D23, BPI, RNASE3, CTSW, PTRH2, C3, MAPKAPK3, APOA4, HP, GPRIN1, LRRC47, C1R, CDK7, CFL1, CNPY3, ACSL1, HLA-A, VAMP3, SERPIND1, KCNAB2, LIMD2, CKAP4, GALK1, MCEMP1, H3-3A, MCM7, RRAGC, APOA1, COPS8, SURF4, H2AX, ACTB, CD14, CTSG, IGFBP3, MMP8, FCN1, SMAP2, TPM4

Column: mmc2.xlsx-sh-PTPRJ-Name
Genes (377): WDR44, RUNX1, CHAF1A, TNFAIP8, RAD1, KRT8, PLEC, HDAC3, PPP1R14B, THAP11, SGPL1, RRBP1, REEP6, COX6A1, N4BP1, SEPTIN11, LRRC40, SLC16A1, FRYL, LACTB2, CYBC1, DCTN2, APOA4, TCOF1, GABPA, LGALS3BP, LRRC63, RASSF5, ORMDL3, SYAP1, HMBS, GGPS1, IQGAP2, NDUFV3, CROCC, EXOSC5, FTSJ3, MLLT11, NLE1, NIBAN1, P3H1, STOM, TAF6, TES, DNAJC8, PRKAR2A, NOP9, GIGYF2, PCMT1, VCL, DYNLL2, FKBP11, ACACA, SRM, BOLA2, ATP1B3, NCKAP1, IPO7, PGRMC1, VAV1, CROCC2, SUMO2, AFG2B, CKAP4, KIAA1549, VPS26A, SLC25A12, AGFG1, FCF1, RDX, CD47, POLRMT, PHF10, ELMO1, VAV3, UBE2O, GIMAP4, QPRT, UNC119B, KHDRBS3, ZNF24, GET4, STX12, TMEM106B, FADS2, MAP1A, WDR73, GAMT, ZYX, PYGL, PDHB, CDK4, ATP6V1F, H1-0, THY1, CORO1B, IGFBP2, HDGFL3, LPXN, ENPP4, NEMF, RCN1, MCM5, MCM4, SAFB2, TMT1A, RCSD1, DNTTIP1, HDLBP, HMGB2, GPX3, URM1, TOMM70, LCMT1, ADAM10, GBE1, GTF2I, PSMD10, ARIH2, PRC1, CNIH4, ESF1, IGF2BP1, DYNC1I2, PCIF1, CSNK2A2, GLB1, UTP20, MTIF2, ARPP21, SRSF4, CKS1B, RAB3D, BCR, MRI1, VPS16, CKMT1A, DCTN4, CUL4A, MECP2, TWF1, SCPEP1, AMPD3, HACL2, MAP2K3, EMD, TEX10, WDR18, MAT1A, AAMP, GTF2E1, GGCT, KRT18, TAB1, MRE11, FDXR, ETV6, ICAM3, GRK3, GLA, ISOC2, CTNNA1, CLTB, SCAMP2, DARS2, UST, SQOR, CTSG, JPT1, LGALS1, MAGEB2, MT1X, SDHD, BCAT2, VIM, FBXL12, MYO18A, PPP6R1, HLA-A, ARPC1A, CDC123, HK1, IVNS1ABP, LCP2, ITGA4, CSTA, ENSA, MDH1, CKAP2, DTWD2, ESRP2, ETFA, HBA1, SUN1, CPVL, ARMC10, LMNA, AHNAK, HSD17B7, ALDH16A1, CBR1, PYCR3, BRD9, IPO5, SERPINE2, ATAD3A, KCNAB2, PSMB5, SCFD1, URI1, MARCKS, PRCC, MYO5C, TPI1, IARS2, HNRNPUL2, YME1L1, VCAM1, NPEPPS, POMP, SLC25A20, PCF11, HEXB, TRB, USP48, ANXA5, RAB27A, UCHL1, G3BP1, HSPA1B, IDH3G, GATAD2B, STAU1, RNF113A, SQSTM1, SNF8, PPP2R2A, CKB, ERC1, PLG, DGKA, CEP170, CDK5, MRTO4, FMNL1, HRAS, EPHX1, PUDP, HBG1, MEAK7, RAC2, FRG1, TSR1, HEBP2, MAVS, BAZ1A, ALG6, EML4, TIMM10, ARAF, F2, SEPTIN3, LTA4H, AK2, FDFT1, ATG5, SERPINC1, CYB561A3, CHTF8, DCTPP1, PLS3, HPRT1, HIGD1C, ECI1, PIN4, BIN2, AGO3, REEP5, ATP1A1, SPART, PAXX, MON2, LAMB1, PKN1, GM2A, ATP2A3, SZT2, BCLAF1, EEF1A2, CPT1A, RMND5A, PEX5, UBE2T, CTBP2, S100A11, ALG5, SORBS3, OAT, UBASH3A, QPCTL, ZNF638, RBFOX1, SMIM11, CTTN, MYO1G, SPR, FHL1, GK, ASAH1, NDRG1, MRPL10, POLA2, MCMBP, BCKDHA, CP, MRPL58, MPDU1, HSPH1, LRBA, SLC30A7, CTH, OAS3, AGO2, GNG2, HGF, ATP13A1, ACSL1, NUCKS1, MAGED2, SERPINH1, MAGEA9, CA2, INTS6, SLC25A13, TAP2, METAP2, ANXA1, SBDS, ATP6V0A2, PTRHD1, CD3G, PYCR1, JPT2, MAGEA4, MAT2A, SLC22A8, ACTBL2, ARHGDIB, PSMD5, CLEC11A, CDC27, EZH2, SLC2A14, RAB43, NR2F1, GSTM1, ALDH1B1, LDAH, FAM76B, FLI1, TFRC, RIOX1, ATG4B, GNL1, MACROD1, CAPG, TMA7, PPP1R11, CNN3, NAMPT, BAG3, LZTFL1, ITPR2, MON1B, ACAP1, RMDN1, GZMA

Column: mmc2.xlsx-sh-PTPRJ_Phospho-Proteomics-Unnamed_2; mmc2.xlsx-phosphopeptide_MS_information-Unnamed_2
Genes (579): ACD, H3C1, RNF20, SQSTM1, PNN, UFD1, TOP2A, SAP30BP, UIMC1, PPAN, NAA10, STK39, SRRM2, WDR44, SH3KBP1, SNW1, DDX21, CNOT12, EEF2K, CUL4A, SEPTIN5, BYSL, CARHSP1, EPRS1, TXLNA, SPN, TOP2B, SMARCAD1, PCIF1, PRRC2A, AP3D1, IGF2R, ARRB1, LIG1, WDR77, OSTF1, C2CD5, TTC7B, IFI16, BAG6, AP3B1, GTF3C1, FMNL1, SMC3, SART1, GRIPAP1, SPTBN1, MAP7D1, DIDO1, ITGA4, TRIM33, HNRNPC, GPATCH8, UBAP2L, SF3B1, TP53I11, RIOK1, PPP6R1, LRRC47, TCF12, RANBP1, RBM12, AHSG, ZMYM4, VPS4B, STAG2, PGAM1, GPALPP1, XRN2, RRP1B, CSTF3, NUCLEOLIN, CLK3, DOCK7, NASP, MAP4, DDX55, HUWE1, LARP1, SATB1, TLE3, PWP2, LEMD3, TTLL12, MAP1A, NDRG1, YRDC, GPHN, SCML2, SMARCA4, SMARCA5, ZRANB2, BCR, DHX16, NUP98, LAS1L, XYLB, SUPT16H, GIGYF2, GRWD1, NOM1, KLC4, SENP3, G3BP2, FIP1L1, THUMPD1, PPP1R12A, ASF1A, PATL1, NPM1, JPT1, BAG3, PGRMC1, POLR2B, USP48, MPHOSPH10, ARHGEF2, TSLIG2, HCLS1, RBMX2, SPTAN1, LEO1, EEF1B2, PAXBP1, WDR55, PEA15, SRRM1, EBNA1BP2, SSRP1, GBF1, PUM1, RBM8A, TRMT1, EXOSC9, ZC3H13, DCAF8, HNRNPU, OGFR, ACLY, AMPD2, NOC2L, USP7, RBM19, TPD52L2, RPS6KA1, IMPDH2, NACC1, ZC3H18, ROCK1, SSBP2, NSUN2, SIRT1, BAD, PRPF38B, RBM12B, CHAMP1, MLLT1, PTGES3, CTR9, RALY, CCDC97, CDC40, EPB41L2, BAZ1B, DDX24, ABCF1, SASH3, GNL1, RHBDF2, BIN2, VIRMA, U2AF2, RBM17, PARP1, PHACTR4, IGF2BP1, NFYA, NCBP1, SNX12, REPS1, SYAP1, SUB1, LARP7, GIMAP5, PFAS, PPP6R3, RSL1D1, DFFA, RBMX, SLC38A1, RPS27A, HNRNPK, NELFE, SCRIB, GPN1, MCM2, PDXDC1, DNAJC5, MAPK1, OSBPL8, MARCKSL1, ACTL6A, EIF3F, ARHGAP45, NMT1, DDA1, PGRMC2, DNAJC2, SRSF7, SRSF10, PGK1, ZNF740, PDS5B, XRCC1, TTC33, TPX2, NBAS, SURF6, SF1, API5, KDM2A, CBX3, THOC2, MTDH, NCAPG, PWP1, WAPL, MATR3, HNRNPL, EPB41, PRCC, ATXN2L, ILF3, CD2BP2, TOMM70, KAT7, POLA2, PRKRA, PSMA3, BCL7A, UBE2O, GTF3C2, ST13, RCC1, STARD3NL, MYH9, NOB1, ZC3H4, ARMC10, EIF4B, PFN1, EEF1D, ESF1, PHIP, HNRNPA2B1, PBRM1, MCM3, RAB33A, ILKAP, PHF10, CDK12, ALKBH5, FLI1, GAPVD1, THRAP3, HMG20A, GTF2F1, NHERF1, PSIP1, YTHDC1, WDR26, PARN, SPEN, MFAP1, SRSF9, ARL6IP4, RCSD1, SNX27, RIF1, ARID1A, GSDMD, MED14, TRIP12, AGFG1, LCK, CPSF2, TCEA1, WRNIP1, GATAD2B, NUMA1, RBPJ, KHSRP, ACIN1, SEC16A, CEBPZ, CASC3, USP24, DYNC1LI1, DDX3X, NKAP, MAPK3, CHD4, SLTM, DEK, PDLIM5, ADD3, RNPS1, MKI67, ARGLU1, MAP3K7, NOP56, BAZ1A, SON, EPS15L1, TAGLN2, ETV6, KIAA1143, MYO18A, KTN1, TP53BP1, INTS1, SERINC1, EPN1, CAD, TECR, WNK1, MAP4K4, EPS15, FXR1, STIM1, SUPT6H, INCENP, SNX2, RFC1, MAP1S, SNRNP200, FANCD2, GMPS, CD2AP, NOP58, GYS1, SRPRA, AIFM1, EZH2, FNBP1, SFSWAP, H1-3, ESYT2, TCOF1, CDK11B, HSP90AB1, ARFGEF2, SLC4A1AP, POGZ, PALM2AKAP2, MACROH2A1, ATAD2, MEX3C, XPC, RBM14, RNF113A, POLR2A, SMARCC2, EIF2A, PRKAR1A, MAGED2, TRA2A, HDGFL2, SEPTIN6, LRRFIP2, PPP2R5E, NDRG3, GSK3A, KRI1, CTNNBL1, NUFIP2, DDX39B, HNRNPA1, SEPTIN2, MCRIP1, STMN1, KLC1, SRSF11, PLCG1, HNRNPD, ACACA, POLD3, ZFR, HIRIP3, TRA2B, LUC7L2, PACS1, SSB, RANBP2, SEPTIN1, OSBP, PTPRC, HDAC2, IWS1, PAXX, PRPF3, ZFP91, GPATCH4, CANX, SF3A1, DHCR7, RAD23A, OXSR1, NELFB, SFPQ, GTSE1, LSM14A, USP4, RTN4, NEMF, HNRNPUL2, LEMD2, ZC3H8, DBR1, SLK, ZC3HAV1, DOCK2, EVL, DDX41, MLF2, SDAD1, TASOR, NUCKS1, DKC1, PRKCA, PTPN2, ZNF687, CCDC86, TIMELESS, CDS2, H1-10, SNIP1, PRP4K, SIT1, USP14, TPI1, SRSF6, RIC8A, TAF6, ENSA, BCKDHA, DBN1, USP10, PFKFB2, PDCD4, CETN2, NTHL1, APIP, CTPS1, ARFGAP1, DNTTIP2, RBM39, CHRAC1, U2SURP, ARHGAP17, PAICS, RBM15, TERF2IP, STT3B, RBM10, SAFB, PCM1, ZC3HC1, MTA1, DDX42, NUP58, NSFL1C, TMPO, SRSF1, SRSF4, PHF6, SIN3A, ADNP, HSP90AA1, CHD1, PDHA1, TRIM28, APBB1IP, PFKP, HTATSF1, ZC3H11A, WDR48, ARHGAP1, NOLC1, RAN, EML4, IRF2BP1, ERCC5, RPS27, EED, ADD1, CLASP2, UHRF1, HDAC1, MDC1, UBXN7, MYEF2, TFIP11, KCTD12, CBX1, DCP1A, PPIG, TBC1D9B, CUX1, H1-0, HNRNPUL1, CTTN, ZYX, KLHDC4, PRKAR2A, RETREG3, MYH10, CARMIL2, SLC4A7, PPHLN1, PTPRCAP, LBR, BCLAF1, RB1, RPL12, AHNAK, NIFK, AHCTF1, BCL11B, STUB1, CLNS1A, MPHOSPH8, BRD4, SERBP1, G3BP1, EIF5, LCP1, CHAF1B, SLC16A1, HSPD1, FOXK1, N4BP1, SRSF2, USO1, AAAS, BRD2, YJU2, ARHGAP15, PHAX, CEP170, ATRX, NCOA5, HDGF, DDX54, ZC3H14, IRF2BP2, HMGA1, ECH1, CTDP1, RBBP6, RBM15B, YBX1, IVNS1ABP, CHAF1A, BPTF, FAM76B, PDAP1, SRSF5, FTH1, TBC1D10B, CERS5, SUDS3, FTSJ3, GIT1, NAP1L4, PHC2, PML, EIF5B, ARPP21

Column: mmc2.xlsx-Unique_peptide_1-Name
Genes (93): ALG6, DEFA1, BRD9, PRTN3, REEP6, CTNNA1, CDK7, DNTTIP1, ESRP2, DYNLL2, ATP5MC2, SUMO2, VCAM1, CYB561A3, KCNAB2, PCF11, CDC123, RNF113A, GM2A, MRPL10, SDHD, ART4, WDR82, TRIM49, ERC1, MRPL58, STAT1, SORBS3, COX6A1, TMT1A, TMA7, ZNF174, ITGA2, DTWD2, UST, ACTN1, HIGD1C, MAP2K3, CROCC, MLLT11, DENND2A, H2BC26, URI1, LRRC63, N4BP1, SLC22A8, KIAA1549, WDR73, AGO3, BAG3, ACTRT1, TPM1, VAMP3, HDAC3, RASSF5, MEAK7, RAD1, ACTB, HGF, CFL1, PYGM, AGO2, UBE2T, SZT2, PUDP, MON1B, PPARD, INTS6, FBXL12, MPDU1, SCPEP1, CROCC2, SACS, CD5L, ZNF638, NR2F1, SERPINA1, SELP, MON2, CNIH4, HDGFL3, GPRIN1, C4A, PHF10, NDUFV3, RAP1B, QPCTL, ACTG1, MPV17, MTIF2, SMIM11, HRAS, LAMB1
